Paper: PMC12685990 (part 2 of 2)
Gene lists read by software from the paper's tables and supplementary files (Rummagene). Names were converted to human gene symbols, whatever the organism studied; row order is not kept.

Column: 125_2025_6522_MOESM2_ESM.xlsx-ESM_Table_4-Protein_names_abbr
Genes (1006): SF1, DYNC1H1, ESRP1, ALDH7A1, LAMB3, CBR1, CD9, EIF1, HADH, GPD2, IDH1, PSMD7, FUS, RPL37A, PDLIM4, EEF1G, CHMP4B, TMSB10, NUCB1, GANAB, CPNE1, TOP1, SUB1, ETFB, HNRNPM, DARS1, PSMC6, SNRNP200, KIF5B, STIP1, SF3A3, MARCKS, PYGB, CAV1, RPL29, HNRNPL, PPP2R1A, ERP29, OSTF1, EIF3G, S100A14, LAP3, GDI2, SF3A1, LSM4, SEPTIN7, SRSF10, FKBP2, FLNA, SSR4, SMS, DNAJC9, SUGT1, EPRS1, ESD, ATOX1, COTL1, GOT1, EIF4H, PEBP1, UQCRB, IL1RN, NONO, PGLS, TXNDC5, ACAT1, PFAS, FUBP1, RPS5, MTA2, DDX39B, COX6C, DCTN2, HIBADH, IFI16, TKT, HNRNPA3, TCP1, AK2, VPS35, TOMM6, CHMP1A, RRS1, HSPD1, PHGDH, NANS, RPL19, RPL10A, RPS19, UBXN1, SAFB, PLEC, NHERF1, ARHGDIB, CNN2, DNPH1, MCM7, AHCY, CS, TOMM34, RPS20, PPIF, HSP90B1, ACO2, MYO1C, ETF1, SOD1, SH3BP1, NIT2, RPS2, MKI67, RALY, CAP1, COX4I1, PRPF8, GLS, CSTB, NME1, CLTC, ALDH18A1, CAPNS1, H1-4, DSG2, LGALS1, RAB21, ATAD3A, DPP3, SNX12, RPL13, SLC1A5, MVP, GSTP1, ADH5, APMAP, H1-5, CACYBP, HNRNPH3, CAT, SNRPD1, RPS18, AK1, PHPT1, AARS1, TRIM29, ETFA, LYPLA2, PRDX2, VSNL1, FLNB, ARPC1B, DSP, RPL11, MCM4, GNB2, CIAPIN1, RPS14, FEN1, RNPS1, FDXR, PYGL, DDX1, SPCS2, SH3GLB2, ATP6V1A, SSBP1, RPS15, CNPY2, HNRNPAB, ARPC5, CTNND1, OAT, PTBP1, EIF3D, TPD52L1, C1QBP, HMGB2, RPS13, GSN, CCT7, IVL, PHB2, SDHB, RPS16, EFHD2, B2M, PRKDC, CNN3, TUFM, CTNNA1, RPS21, TRA2A, METAP1, RPLP2, PSPC1, WDR1, EEF1B2, S100A16, RPS6, IPO5, HSPA5, RNPEP, NUTF2, RRBP1, EIF3H, NPEPPS, SARNP, EHD2, GSTK1, ACTR3, CDK13, PARP1, KRT15, EIF3A, LYPLA1, NQO1, PSMC4, KRT8, UCHL3, NUDT5, PSMA2, CALU, ILF3, PKP3, VCP, NOP56, FUBP3, ATP5F1A, KRT18, LARS1, TIPRL, RBBP4, PFDN1, ACOT7, PSMA1, MYO1B, REXO2, LAMP1, GSTO1, RANGAP1, BCAP31, STRAP, PRDX5, ABRACL, U2AF1, SF3B1, ALDH1A3, GAPDH, RPL15, COPG1, GTF2I, KRT5, UBA2, PLS3, CDV3, IDH3B, ECHS1, FAM120A, EMD, ANP32B, NOLC1, TAGLN2, KRT7, RALA, HNRNPK, ANXA3, RPL7, HSPA9, TUBA4A, DEK, PXN, MSN, PRDX1, PTBP3, SUCLG1, VCL, TUBB4B, PKM, RPL7A, TOR1AIP1, RANBP1, AGR2, PSMA6, DECR1, PSMA5, DLST, PSME3, TOM1L2, SLC7A1, COX6B1, MCM2, SET, KRT6A, IRF6, BOLA2, CAPZB, ATP5F1B, UBE2L3, TUBA1B, ADIRF, CCT3, PSMB6, UBAP2L, PRKCSH, IARS1, PRPF40A, COX5B, RPS15A, PARK7, CUTA, ARL3, EIF3I, ERO1A, ELAVL1, PDIA3, EWSR1, PGD, MRPL46, TTLL12, FASN, UBA1, TLN1, MCM3, LMNB1, LAMC2, LSM8, EGFR, EEF2, ITGB1, PRDX6, FH, SRP14, RPN2, DSG3, ARPC3, SNRPB2, COPZ1, PSMD5, DTYMK, ANXA5, RHOA, UFM1, TPI1, ACTN4, KRT1, RPL12, PFDN6, SPATS2L, RPL4, HSPA2, SERPINB13, FGFBP1, TPD52L2, PDIA6, CDC5L, ARHGDIA, RPL5, XRCC5, CAST, EIF3B, S100A6, TMED9, HP1BP3, PPME1, PITPNB, TRMT112, SUPT16H, COX5A, RPL3, HSP90AB1, TCEA1, FDPS, GOT2, DLG1, CA2, ELOB, UBQLN1, TMEM109, UQCRH, PSAP, EIF4G1, BBS9, LRRC59, GNB1, CLIC4, HYPK, AKR1A1, ALDH3A1, SRI, SNRPE, TACO1, H1-10, RBM14, BLVRB, MGST3, H2AX, ANXA4, CDC42, LASP1, HPRT1, ACTN1, SF3B2, EEF1A2, PAK2, RPL32, XRN2, USP5, ANP32E, MATR3, ALCAM, RPL30, ACTG1, NSUN2, TRIM25, CDH1, SNRPD2, PML, H1-1, OLA1, GGCT, SRSF5, CYB5B, TPR, MAP4, SACK1H, PIR, HNRNPR, RPL22, RPL31, EHD4, RDX, SRSF3, PPIA, PSMD11, SLC25A3, TUBA1C, CANX, YWHAE, PSAT1, PACSIN2, UGDH, CKAP4, PSMB7, SERPINB6, YWHAH, TCOF1, TOMM22, SMC3, LUC7L3, RPL28, PNN, SND1, PDHB, TARS1, GRPEL1, FSCN1, PDAP1, GMPS, SRP9, HSPA8, PSMA3, NAP1L4, KTN1, ACLY, PFKP, APRT, ALYREF, SUCLA2, TBCA, MIX23, TRA2B, TPD52, FBL, RPS25, RPL38, CYCS, CPSF6, BUB3, SNW1, CRKL, ITGB4, PGK1, RAD23B, SLC25A6, TECR, NOP58, HADHA, LARP1, RUVBL2, PLIN3, BZW1, IQGAP1, KRT19, EEF1D, RAB14, ISG15, VBP1, ATP5PB, NDUFA5, APEX1, HNRNPA0, OTUB1, NMU, SNRPA1, TMSB4X, FARSB, TXNL1, SRSF11, EFTUD2, NPC2, ARCN1, SNU13, DLD, CMPK1, MIF, SPG11, ACTR2, GLUL, SF3B3, EIF4A3, MRPL12, TNC, ATP2A2, YWHAQ, OGDH, CFL1, UQCRC1, RPL36, CAPZA1, SDHA, EPCAM, TFAM, SMC4, IPO4, DDOST, CSE1L, MANF, HSP90AA1, LTA4H, ZMPSTE24, PLPBP, LIN7C, GPNMB, RPL18A, ILF2, ATP5PF, GART, PPM1G, TUBB3, ALDOA, CORO1C, PDCD6IP, AKR1C2, ACADVL, MYL6, DDB1, HNRNPA2B1, LAMTOR5, RAB10, HSDL2, AIFM1, TPM4, RPL6, LAMA3, CCT8, EIF4A1, BZW2, PFDN2, CTTN, SF3A2, RAN, GCN1, AKR1C3, NSFL1C, SMC2, ATP6V1E1, DAZAP1, YARS1, SMU1, SERPINB5, SKP1, RPS24, RTRAF, CBX3, SFN, EIF3J, SPTAN1, LUC7L2, DDX17, SQOR, YWHAZ, RPN1, DBI, G3BP1, TUBB8, SNX3, ANXA1, SNRNP70, RPL35A, NINL, RPL24, RUVBL1, PAICS, SORD, SHMT1, ACSL3, ITGB6, VPS4B, HMGN2, RTCB, EIF2A, JPT1, SNRPD3, HSPH1, LAD1, RPS12, SSB, PCNA, PSME2, DPY30, AK4, DLAT, FKBP4, YWHAB, VDAC3, TPM3, SRSF2, CDC37, CDA, DHX9, KHSRP, S100A11, PSMC5, EDC4, KHDRBS1, ASS1, GPI, PRDX3, DDX46, NUP62, PFDN5, EPPK1, LDHA, AIMP1, FAU, CYB5R1, CSRP1, FKBP3, GLOD4, HNRNPDL, KRT10, CBR3, PABPC4, RPL8, COPS7A, NACA, PTGES3, UBE2N, ADAR, MTPN, DRAP1, ATIC, VDAC1, DSTN, VDAC2, LRPPRC, KPNB1, KRT14, PSMA7, SSRP1, ERP44, ATP6V1G1, PPIL1, EIF5, ATP1A1, RPS7, TWF2, HNRNPD, TMOD3, TXNDC17, SLIRP, CCT4, MBNL1, EIF3E, NSDHL, CAVIN1, AKR1B1, HUWE1, CHD4, RACK1, BCCIP, TRAP1, COMT, PRXL2A, RCC2, EIF3F, HINT2, CTSB, BID, CD44, CIRBP, RBBP7, F11R, PDCD4, FLG, HNRNPF, FARSA, GALE, ARHGAP1, CCDC6, DBNL, H3C15, DNAJB1, DCTPP1, RPL10, HSD17B10, ADSS2, PCBP2, ACP1, MTCH2, HDGF, HNRNPH2, SCP2, PABPC1, PSMC3, TES, AHNAK2, DNAJA2, RPS9, RPSA, PMPCA, RPS11, TMPO, SHMT2, COL17A1, CAND1, HSPB1, NDUFA8, RSL1D1, PNP, CNOT12, DDX6, TAX1BP3, PCBP1, HLA-A, NIBAN1, CALB2, PSMC2, H1-0, RPS8, SRPRB, AKR1C1, EZR, PDCD5, IL18, MDH1, AIP, ABCE1, CELF1, H2BC14, WARS1, DPYSL2, HMGA1, CNDP2, EIF2S1, PIN1, CAVIN3, LMNA, ACIN1, SRSF1, ALDOC, RBM3, GAR1, TOMM70, ARPC5L, ATP1B3, HSPA4, COPB1, CCT2, EPB41L1, ANP32A, SNX6, NASP, MYH14, VAPB, RPL9, MAPK1, HADHB, RPL35, SNRPC, CLTB, COPE, SERBP1, FXR1, DHX15, SOD2, CAPG, DYNLL1, DDX21, SFPQ, ZYX, TRIM28, ATP5PO, PSMA4, NPM3, MYOF, CBX5, PUF60, MCM6, STOML2, LGALS3, NAMPT, ITPA, AIMP2, TALDO1, NUCKS1, PHB1, TACSTD2, RCN1, LMNB2, KRT17, ATP5F1C, IGF2BP3, COPA, EIF2S2, MT-CO2, RNH1, SNCG, IMMT, RPS29, U2AF2, HSPA6, MYO18A, G6PD, TRAFD1, CPSF7, PABPN1, ENO1, CAPRIN1, H3-7, CALR, SERPINH1, GLO1, KRT4, IDH3A, VASP, MYH9, TGFBI, HDLBP, JUP, ERH, CRIP1, NIBAN2, THRAP3, CTNNB1, PTMA, RPL18, RPS3, BANF1, SRRM2, KARS1, UBE2M, TMED10, PKP1, TUBB, CTSD, MAT2B, STMN1, NARS1, SNRPF, SLC25A24, CCT5, SPTBN1, PA2G4, ACAT2, CHTOP, PSMC1, PPL, RCC1, HSD17B4, SYNCRIP, ANXA7, NDUFB10, GLRX3, PSMF1, AGPS, PCMT1, HYOU1, XPO1, ITGA6, RPL23, PDIA4, LIMA1, MCTS1, HARS1, TFRC, CCAR2, MAT2A, RPLP1, IMPDH2, NUDT21, SUMO2, DDX5, TXN, CAPN1, RPL23A, MAPRE1, CORO1B, API5, PSMB1, CLIC1, SRSF6, SLC3A2, BCLAF1, CD59, CLCC1, RAB5C, RPL27, RPL34, MTHFD1, HINT1, PKP2, PSMD9, BTF3, PDXK, AHNAK, PSMD2, MRRF, STAT3, SRSF7, UQCRC2, UPF1, PFN1, MTAP, ATXN2L, LGALS7, RAB7A, SNX1, ITGA2, NAP1L1, MCM5, AHSA1, RPL27A, IARS2, ATP5PD, RPS3A, COX7A2, RPS28, MACROH2A1, EHD1, RPS23, CPNE3, NUMA1, VTA1, DIAPH1, HNRNPH1, LDHB, YWHAG, SLC25A5, LSM5, EIF6, PEA15, RPL14, CCT6A, FBP1, H4C1, PSMD13, XRCC6, TPT1, NUDC, PSMD4, S100A2, PRPF19, DUT, PRMT5, SF3B5, H1-2, MDH2, NPM1, HMGB3, TJP2, RPS17, RPA3, NUCLEOLIN, HNRNPC, HK1, GSR, ANXA11, SH3BGRL3, TOLLIP, PDLIM1, RBM39, RARS1, SERPINB2, PSME1, GNG12, PGAM1, RPL21, PPIB, RAB1A, PPA1, S100A10, PAFAH1B2, EIF4B, ATP6V1B2, P4HB, CNBP

Column: 125_2025_6522_MOESM2_ESM.xlsx-ESM_Table_5a-Protein_names_abbr
Genes (523): YWHAG, NEB, RPS3, HSPA8, PYGM, TF, FGA, DSC3, CAPG, EEF1G, LCP1, TPPP3, SPTBN1, LTA4H, COL5A1, SNRPD3, COL6A3, SERPINF1, PKM, TMSB10, GPX1, GSN, APOA2, FH, ATP6V1E1, APOA1, KRT6B, RPS17, TTN, PRDX5, ACTA1, CMA1, FHOD3, LGALS7, EZR, RPS19, SBSN, CKMT2, CAPZA1, RPL8, EPRS1, KNG1, EIF5A, APOA4, NUCB1, OGN, ATP6V1A, COL5A2, TTR, MT-CO2, ITIH2, VASP, HNRNPD, RPL22, TPD52L2, PEBP1, FLNB, DDX1, ABRACL, YWHAQ, PLCL1, STIP1, BLVRB, UBE2L3, CA2, PRDX4, EEF2, CFD, GLRX3, CLU, CFI, NUCLEOLIN, CRIP2, LDB3, RPS26, GNB2, CAPZB, EIF1, ACTN4, G3BP1, MYOM1, HINT1, CASQ1, SRL, RPL35, NAP1L1, RPS13, TUBA1B, TNC, PPIA, ANXA4, PDIA6, HNRNPAB, TKT, LGALS3, KRT79, ARPC3, RPL31, H1-1, TPM4, HPX, A2M, CAVIN3, IDH1, CNN1, PRDX1, DPY30, RPS23, RPS12, DAB2, HSD17B10, P4HB, ACTG1, VBP1, HSPB6, FN1, RPS2, POSTN, C3, MYH4, ACLY, NT5C, HNRNPM, ATOX1, HSP90B1, GNB1, S100A11, RPL11, RPLP1, YWHAB, RPS6, ANXA1, TLN1, C4B, APOH, AKR1B1, RAN, FTL, PPIB, ATP5PF, FAU, KIF5B, CORO1A, KRT33A, ATP2A3, ATP5PO, TNNI2, RTCB, ERP29, FAM25C, UQCRFS1, PVALB, KLHL41, GDI2, SFN, NONO, ACTB, RPL21, COX6B1, PDIA4, COL6A1, SH3BGRL3, ARHGDIA, LGALS1, SYNCRIP, YWHAZ, ABCB9, C8B, KRT17, RPS11, ARPC1B, PTBP1, CTSD, SERPINC1, MTPN, PDHB, AK1, DLD, HDLBP, UQCRC1, KRT84, PSME1, KRT10, BTF3, ISG15, ARPC4, PRDX2, FETUB, ACO2, ITIH1, HNRNPC, ANXA5, TAGLN2, RPL6, MDH2, ACTR2, H1-5, RACK1, PLEC, RPS24, RPS8, FBN1, ITIH3, H4C1, KRT34, AK2, KRT1, ANXA11, RAB7A, CORO1C, DBI, HMGB2, CLTC, PGAM2, RPL23, PDLIM5, LMNB1, ATP5F1A, HNRNPA2B1, CA3, PARK7, ELANE, SPTAN1, F2, HNRNPK, ANXA2, NME1, CYRIB, SERBP1, AHNAK, MYOM2, VCP, KRT31, DSP, AHSG, LRRC59, RPL28, LCN2, EIF4H, APRT, CALM1, B2M, CSTB, S100A14, USP5, JUP, BGN, MDH1, COL1A1, PKP1, CCT6A, CYB5B, BANF1, H1-3, MYOZ3, LUM, RPL27A, TPI1, COL1A2, RPL14, PCBP1, CALML3, RNH1, S100A3, MYBPC2, MSN, EHD1, HSPB7, ASPRV1, FLNC, PEPD, KRT85, SNX3, ITGB2, ENO1, GSTM1, MYBPH, RPS20, RPL27, ALB, DYNC1H1, ACTN1, SERPINH1, TPT1, ITGAM, EIF4B, FHL1, ANXA6, APOBEC2, SLC25A5, AHNAK2, EGFR, HNRNPF, RPS15, KRT77, RPS5, RPS25, SERPINB5, HSPB1, CCT5, MYH11, ALDH2, FASN, VDAC1, ACTN3, TPR, SDHA, TPD52, CNN2, MB, GC, PLS3, DCN, S100A10, MYH9, PTPN6, CAMP, NUCB2, KRTAP7-1, EEF1A2, CAPZA2, PSAP, GLUD1, CP, RPS14, HADH, TUBA4A, FGG, CPSF6, PGAM1, DDX3X, NACA, EPPK1, GPI, PGK1, PLIN3, TMPO, TALDO1, TXN, MYL1, S100A4, GLO1, TPM2, CAPNS1, ATP5MF, FABP5, RBM3, PLG, HSPA5, HNRNPU, EHD2, TGFBI, FTH1, CCT7, CCT2, PFN1, ETFA, KRT6A, XDH, CNDP2, UQCRH, APOC3, H2AX, S100A9, HSPD1, PPP2R1A, OXCT1, CANX, ASPN, ANXA8, RPL4, MPO, CRYAB, S100A8, SUB1, RPS28, RPL38, OSTF1, MYOZ1, ACTC1, COTL1, GLRX, FGB, LMNA, FIS1, PSMC4, DPYSL2, MYH8, ENO3, DBNL, RPL7, APOC2, GPLD1, MRPL12, HNRNPA3, CKM, ACAA2, LAMC1, CARHSP1, UBA1, TNNC2, THBS1, MYOM3, ARHGDIB, KRT16, IQGAP1, HADHB, KRT75, H1-4, RPS7, ACTR3, RPL5, HNRNPA1, NPM1, DES, CFL1, ADSS1, ATIC, CKB, MYH2, LDHA, VIM, RPL12, H1-0, MMP9, PRDX6, CKAP4, LTF, CDC42, SERPING1, RPLP2, MVP, YWHAE, SOD1, CORO1B, EEF1A1, HADHA, GANAB, PDIA3, KRT14, PSMC3, MYL9, MYL11, RPL17, COL6A2, MYH1, TNNT3, SAMHD1, PCBP2, LRG1, CAP1, VCL, ATP5PD, HRG, NUP85, KRTDAP, PSMB7, HMGB1, TNXB, RPS3A, FLNA, GOT1, H3C1, SFPQ, EEF1D, LAMB2, RPL23A, MYH6, HSP90AA1, APOE, ATP5F1B, RAB1B, TPM1, MYL6, ATP2A1, YWHAH, KRT5, CAVIN1, RPL24, PPL, ITIH4, RPL13, MIF, PGD, HSPA9, CFH, CALR, HNRNPH1, KRT15, DSTN, C8G, ACTN2, RPSA, PSMC6, PRELP, PSMC5, SET, COX5A, HSP90AB1, GOT2, RAC2, S100A6, VAT1, CACYBP, PGLS, DMKN, SRSF2, HP, CALU, KHSRP, VTN, NDUFA5, HP1BP3, ETFB, SLC25A4, RPL3, CS, TUBB, ANP32A, FABP4, C9, KPNB1, RPS10

Column: 125_2025_6522_MOESM2_ESM.xlsx-ESM_Table_5b-Protein_names_abbr
Genes (325): TLN1, FGA, RPL3, COX5A, PPP2R1A, HSPA5, ATP5PO, NPM1, TXNDC5, LGALS1, ACAA2, GNB1, PKM, COL6A1, COL1A1, ACTR3, YWHAZ, FABP4, ANXA2, UQCRC1, S100A4, TCHH, KRT5, KRT25, H2AX, PSMB7, PCBP1, CAVIN1, ACO2, NONO, YWHAG, RPS20, MYOM2, LCP1, PPL, PPIA, HSPD1, FGG, HRG, RPS24, VCL, PLEC, PEBP1, EPPK1, MYH1, DYNC1H1, EEF2, SFPQ, CACYBP, ACTA1, KRT85, RPL27A, APOA4, H1-5, PARK7, GDI2, MYL6, LGALS7, ATP6V1A, RPL24, HSPA8, HADHB, TPI1, NAP1L1, CALM1, AK1, SPTAN1, RPS26, LDB3, S100A11, MIF, RPL6, STIP1, S100A6, COL14A1, A2M, FLNA, PSMC3, GC, S100A9, RPL35, FGB, RPS12, RPL12, SNRPD3, HNRNPA1, GOT2, H3C1, RPL11, RBM3, AHSG, ASPRV1, ACTR2, DPY30, RPS16, SERPINH1, KRT17, MSN, DBI, CASQ1, KRT34, PKP1, TTN, TUBA1B, RPL32, ENO1, CAPZA2, H1-1, LRRC59, BANF1, ENO3, RPS7, HNRNPD, HPX, ATOX1, MDH2, OGN, DES, RPS13, TKT, MYL1, ACTN3, SOD1, ASPN, LGALS3, MYL11, HSPB1, FN1, CLTC, EIF4A1, POSTN, RPL7, TNNT3, MDH1, RPL8, PRDX1, JUP, CAP1, H1-0, HNRNPA2B1, RPS19, RPLP1, RPL23A, HSP90AB1, RPL17, HNRNPL, MYH9, MACROH2A1, ACAT1, DPYSL2, LMNA, OXCT1, LUM, MYH2, KRT79, HNRNPA3, PFN1, IQGAP1, GSN, MYH8, SFN, PGAM1, CKAP4, RPL4, ANXA5, KNG1, RPL5, SLC25A5, S100A10, KRT33B, SYNCRIP, KRTAP7-1, PSAP, VAT1, BTF3, ATP5PD, HADH, GOT1, RPL26, UBA1, HDLBP, FTH1, HNRNPAB, HSPA9, ACTB, ITIH3, DSTN, KRT77, RPL21, HNRNPK, FAM25C, HINT1, PGK1, TPM1, FHL1, COL6A3, HNRNPU, TAGLN2, BGN, FLG, RPS3A, H4C1, KRT15, TUBB2A, EHD2, ANXA6, KPNB1, HADHA, PPIB, GLRX, IDH1, TNNI2, ETFA, RPL23, TUBB4B, FABP5, GNB2, TNNC2, NUCLEOLIN, RPSA, DSP, PRDX2, VCP, TPT1, COL12A1, GPI, CKM, DCN, RPS10, RPS17, FLNC, LMNB1, RPL31, CP, KRT33A, YWHAE, KRT6B, PDIA3, HNRNPM, RPLP2, KRT16, S100A8, MYH4, RPS8, ANXA1, RPL14, GPX1, DDX3X, PRELP, PDIA6, EEF1A1, ACTN2, PRDX6, VIM, CA3, PDIA4, COL1A2, RPS3, SLC25A4, RPS15, KRT83, TPM4, PGAM2, AHNAK, VDAC1, ATP5F1B, CASP14, RPS5, TPPP3, CFL1, RPL22L1, KRT14, HSP90B1, SH3BGRL3, CALR, HMGB1, TF, ARHGDIB, CSTB, KRT71, KRT1, TPM2, ATP2A1, GSDMA, CAPZB, KRT10, RPL13, COL5A1, KRT27, KRT81, FBN1, COL6A2, RPS14, RPS6, YWHAQ, ARHGDIA, CPSF6, CKB, CTSD, PVALB, RPL10A, LAMC1, ACTN4, EEF1D, TTR, ALB, H1-3, RPL7A, RPS28, FASN, APOA1, PRDX5, KRT6A, MB, C3, RRBP1, MYH11, P4HB, ATP5F1A, SERPINC1, TUBB, CALML3, LDHA, PTBP1, CAPG

Column: 125_2025_6522_MOESM2_ESM.xlsx-ESM_Table_5c-Protein_names_abbr
Genes (346): FLNB, CTSD, ETFA, APOE, PSAP, MB, DYNC1H1, CAVIN1, ATP5F1A, ACAA2, PPIA, RPS20, RPS3A, KRT10, RPS7, RPS12, PEBP1, SOD1, MYOM1, COL1A1, KRT33A, LMNA, PKM, RPS26, ACTN4, TUBB4B, OGN, FHL1, FLG, RPS25, FASN, ASPN, RPS13, SFN, SRL, TTR, GSDMA, MYH2, KRT81, RPL14, MYH4, RPLP1, G3BP1, MYH9, FGB, JUP, KPNB1, KRT34, ITIH3, DBI, MYL11, YWHAQ, FTH1, SPTAN1, TPT1, CASQ1, EEF1D, LUM, EEF2, CPSF6, RPL3, MIF, GPI, ATP2A3, RPS24, SERPINH1, LCP1, KRT83, ACO2, HRG, FH, MYBPC2, RPS3, NUCLEOLIN, IQGAP1, HSP90B1, FGA, HSPG2, LRRC59, GPX1, PRELP, GLRX, PGK1, DCN, COL1A2, RPL24, PARK7, HNRNPM, RPL4, RPL23, PGAM2, ENO1, RPL32, CMPK1, POSTN, PTBP1, GOT2, SERPINB5, CKAP4, COL14A1, ASPRV1, RPLP2, KRT17, PPP2R1A, TNNC2, RPL22, SFPQ, COX5A, CKB, HNRNPA3, VIM, S100A11, MYL1, AHSG, DLD, VCP, TPM1, MYL6, DSP, AK1, PSMA7, RPL21, UQCRC1, HADHA, NPM1, ACTN3, EEF1A1, RPS28, GOT1, CFL1, C3, H1-3, P4HB, HADHB, ANXA6, H1-0, TXNDC5, TPM2, RPL35, FBN1, ANXA4, RPS10, RPL10A, HNRNPD, HPX, PYGM, PPL, HNRNPL, GDI2, MYH8, ACTN2, BGN, HMGB1, HINT1, LGALS3, CAPZB, KRT25, CAP1, RPS16, GNB2, MYH11, S100A9, ATP5F1B, ATP5PO, CSTB, LDHA, LAMC1, CCT2, KRT15, ANXA5, S100A3, LGALS1, S100A4, MDH2, TAGLN2, FLNC, YWHAE, RPS14, COL5A1, KRTAP7-1, H1-4, ATP5PD, SYNCRIP, RPL12, HNRNPAB, ARHGDIA, EPPK1, COL6A3, RPS17, YWHAG, PSMB7, PRDX6, SLC25A4, KRT79, PPIB, KRT16, CKM, PDIA6, TTN, RPL23A, TUBB, TNNT3, TCHH, PCBP1, ARHGDIB, HSP90AB1, AHNAK, GSN, UBA1, TUBA1B, BANF1, KRT1, RPL8, H3C1, PKP1, S100A10, HNRNPA1, MYOZ1, HSPA8, FLNA, HSPA5, FABP4, TLN1, PGAM1, H4C1, S100A6, HRNR, CASP14, HSPD1, ACTA1, FGG, BTF3, RPSA, S100A8, LDB3, ANXA2, KRT6B, TKT, YWHAZ, KNG1, ATP6V1A, SNRPD3, KRTDAP, CA3, APOA4, PRDX2, FABP5, RPL7, PFN1, H1-1, HDLBP, ACTR2, RBM3, ANXA1, NONO, TPPP3, TMSB10, TUBB2A, KRT85, PDIA4, CALM1, GNB1, HNRNPF, ACTR3, DES, MACROH2A1, KRT6A, HNRNPK, ENO3, VDAC1, KRT14, NAP1L1, DPYSL2, KRT5, CLTC, NEB, VAT1, RPL6, RPL11, HSPA9, FLG2, ACTB, RPL17, MYH1, TPM4, RPS5, LGALS7, PRDX1, A2M, RPL5, KRT33B, DSTN, CAPG, CP, ATP2A1, RRBP1, KRT77, RPL26, HSPB1, LMNB1, PRDX5, ATOX1, SLC25A5, APOA1, RPS6, HNRNPU, DDX3X, GC, TNNI2, SH3BGRL3, PVALB, IDH1, PDIA3, ALB, RPS15, MYOM2, RPL13, RPS19, CALR, MSN, TF, H2AX, COL6A1, KRT71, RPL31, HADH, VCL, PLEC, DPY30, STIP1, FAM25C, H1-5, RPL7A, TPI1, SERPINC1, HNRNPA2B1, FN1, EIF4A1, EHD2, RPL27A, RPS8, CAPZA2, MDH1, OXCT1, COL6A2, COL12A1

Column: 125_2025_6522_MOESM2_ESM.xlsx-ESM_Table_5d-Protein_names_abbr
Genes (340): SERPINH1, PSMC3, AHSG, A2M, RPS3A, CCT2, LDB3, COL1A1, HADH, ATP5F1A, YWHAG, HINT1, CACYBP, H1-0, HADHA, PGK1, S100A8, OXCT1, TPT1, RPSA, COL6A2, MYL6, PPIA, RPS15, MYOM1, APOA1, TLN1, HADHB, PCBP1, SRL, STIP1, GSDMA, MYH1, H1-5, CASQ1, COL6A1, SFPQ, GDI2, SLC25A5, RPL24, MIF, TPM2, S100A4, RPS19, HSPG2, CKM, MB, HPX, CAPZA2, RPS13, CALM1, PRDX1, PFN1, HSPA9, SERPINB5, P4HB, HNRNPK, FAM25C, ENO1, IDH1, ANXA2, HSP90AB1, C3, VCP, RPS16, TUBB2A, OGN, DYNC1H1, KRT73, ACO2, KRT6A, RPS24, PDIA4, PLEC, RPL5, FLG2, TNNT3, PPIB, MYL11, FGA, FTH1, KRT85, HSPD1, APOE, COL1A2, FH, KRT81, FLNC, HMGB1, ATOX1, TCHH, RPS26, RPL7, MYH9, CAPZB, TTN, TF, ATP2A3, S100A6, RPL12, RPS3, CASP14, S100A10, RPL32, SNRPD3, YWHAZ, CKAP4, LCP1, BGN, RPS28, FBN1, HNRNPF, SPTAN1, RPS5, HNRNPA1, ACTB, HRG, CAVIN1, YWHAE, KRT34, MACROH2A1, SFN, TUBA1B, CAPG, NUCLEOLIN, FHL1, LDHA, COL5A1, ASPN, ANXA4, HRNR, GOT2, FLNA, PPP2R1A, GLRX, TUBB4B, H4C1, HSPA8, TPM1, CKB, ACAA2, ACTR2, TTR, PTBP1, RBM3, TUBB, KPNB1, PPL, HNRNPL, LUM, PKM, S100A3, FABP5, TPPP3, PYGM, SERPINC1, ATP2A1, DSP, NEB, COL14A1, S100A11, VDAC1, EHD2, HNRNPU, GNB2, RPL23A, EIF4A1, RPL6, ASPRV1, ACTN2, ANXA1, MYH4, PRDX6, PDIA6, FABP4, PKP1, RPLP2, HNRNPA3, KRT83, MYOM2, RPS7, FLG, VCL, PGAM2, CMPK1, APOA4, ATP5PD, RPS10, MYH2, ACAT1, KRT77, RPL27A, PRELP, LRRC59, EEF1D, LGALS1, KRT6B, TMSB10, RPS12, LGALS7, GC, DCN, KRT27, RPL8, H1-1, ATP5F1B, H3C1, HSPA5, KNG1, RRBP1, HDLBP, PSAP, TPM4, COL6A3, UBA1, RPL21, CAP1, MDH1, DDX3X, DBI, SH3BGRL3, NAP1L1, PEBP1, H1-4, HSPB1, DSTN, PRDX5, PGAM1, TPI1, KRT10, ACTR3, RPL3, YWHAQ, NONO, RPL10A, KRT16, MYH11, SYNCRIP, G3BP1, DES, MYH8, FLNB, LGALS3, PRDX2, ETFA, ENO3, CTSD, EEF2, ANXA5, UQCRC1, HNRNPM, RPS6, NDUFA5, HNRNPA2B1, KRT17, LMNB1, TXNDC5, FGB, FN1, KRT15, KRT14, HSP90B1, KRT75, MYOZ1, MYBPC2, RPL23, KRT33A, MYL1, KRTAP7-1, COL12A1, PSMB7, LAMC1, JUP, GSN, ARHGDIA, MT-CO2, AHNAK, RPL4, HNRNPAB, ANXA6, S100A9, PDIA3, SERBP1, H2AX, RPL11, POSTN, DPYSL2, TNNI2, CP, KRT25, SLC25A4, ACTN4, KRT5, RPS17, CALR, H1-3, RPL14, PVALB, HNRNPD, GOT1, TKT, VIM, DPY30, ACTN3, RPLP1, RPS20, ATP5PO, KRT33B, KRT79, LMNA, AK1, KRT1, FGG, RPL17, DLD, ALB, NPM1, BANF1, TAGLN2, MSN, RPS8, SOD1, FASN, PARK7, BTF3, ITIH3, ARHGDIB, MDH2, RPL22, IQGAP1, VAT1, EPPK1, CA3, KRT71, GPI, ACTA1, CFL1, EEF1A1, COX5A, TNNC2
